Paper: PMC12732581
Gene lists read by software from the paper's tables and supplementary files (Rummagene). Names were converted to human gene symbols, whatever the organism studied; row order is not kept.

Column: ijms-26-11802.nxml-Table_1-GeneSymbol
Genes (40): VTN NFKBIA SPP1 FN1 FBLN5 YARS1 CCL15 ELN MMP3 APOA1 MMP2 COL3A1 CXCL8 SPARCL1 FASLG CXCL1 EFEMP1 EFEMP2 COL1A1 TNF COL4A1 PSME3 CCL23 APOL1 F12 SERPINA10 SERPINB1 CXCL13 TFPI CCL16 LAMA1 CXCL5 MBP THBS2 AEBP1 PLAUR NID1 TNC POSTN CR1

Column: ijms-26-11802.nxml-Table_2-Gene
Genes (21): CCL16 CCL14 ADAM9 ARPC1B APOA1 NFKBIA CORO1C CXCL13 PPBP MMP2 CCL23 CD44 PSME3 CAPZA2 TNF CCL1 SPARCL1 CAPZA1 CCL15 ACTR3 ATIC

Column: ijms-26-11802.nxml-Table_5-Compound
Genes (11): PLAC8 C7 CCL15 ADAM9 SPARCL1 PSME3 NFKBIA C12orf57 C9 MMP12 APOA1

Column: ijms-26-11802.nxml-Table_6-Ustream_Regulator
Genes (13): ECSIT SH3RF1 VEGFA EGFR MAP3K14 MAP3K11 DGKH TXN ITCH MAP2K7 NRG4 MMP12 EIF3H
